Gene lists read by software from the paper's tables and supplementary files (Rummagene). Names were converted to human gene symbols, whatever the organism studied; row order is not kept.

Genes (5): C5 C4A C6 C7 C3
Column: srep46611.nxml--Vertebral_level
Caption: There was no significant difference of SL between vertebra levels (**Table 1**)  Anatomic analysis of C3–C7 vertebral laminaeC3C4C5C6C7

Paper: PMC5399458
